Gene lists read by software from the paper's tables and supplementary files (Rummagene). Names were converted to human gene symbols, whatever the organism studied; row order is not kept.

Genes (9): CD19, CD4, CD68, CXCL5, ICAM1, MMP3, SELE, TNFRSF11B, TNFSF11
Column: 20020205.nxml--Mouse

Paper: PMC2194257
